Paper: PMC11285101
Gene lists read by software from the paper's tables and supplementary files (Rummagene). Names were converted to human gene symbols, whatever the organism studied; row order is not kept.

Column: fpsyg-15-1386831.nxml-Table_3-Unnamed_0
Genes (6): ATP5PF, F3, F5, F7, F8, F9
